Paper: PMC8813057
Source: Rummagene, which extracts columns of genes from supplementary tables. Genes are given as human symbols even where the study used another organism, and not in the table's order.

Column: nihms-1768907.nxml--Target
Caption: and sensitivity might further enhance the therapeutic promise of CARs redirected against tumor antigens (**Table 2**)  A summary of humanized mAbs approved by the US FDA for the treatment of hematological malignanciesCD19BCMACD79bCCR4CD22SLAMF7CD20CD52CD33
Genes (7): CD33, SLAMF7, CD52, TNFRSF17, CD19, CCR4, CD22
